Paper: PMC12511433
Source: Rummagene, which extracts columns of genes from supplementary tables. Genes are given as human symbols even where the study used another organism, and not in the table's order.

Column: 41598_2025_19281_MOESM1_ESM.xlsx-Sheet1-Gene_name
Genes (25): ACKR1, ACKR2, ACKR3, ACKR4, ACKR5, CCR1, CCR10, CCR2, CCR3, CCR4, CCR5, CCR6, CCR7, CCR8, CCR9, CX3CR1, CXCR1, CXCR2, CXCR3, CXCR4, CXCR5, CXCR6, GPR35, STAT3, XCR1
